Source: Rummagene, which extracts columns of genes from supplementary tables. Genes are given as human symbols even where the study used another organism, and not in the table's order.

Genes (1048): A2M, ABL1, ABL2, ACAN, ACE2, ACP1, ACP5, ACVR1B, ACVRL1, ACY1, ADAM12, ADAM9, ADAMTS1, ADAMTS13, ADAMTS15, ADAMTS4, ADAMTS5, ADCYAP1, ADGRE2, ADGRG5, ADIPOQ, ADSL, AFM, AGER, AGR2, AGRP, AGT, AHSG, AIF1, AIMP1, AIP, AK1, AKR1A1, AKR7A2, ALB, ALCAM, ALPL, AMH, AMHR2, AMN, ANG, ANGPT1, ANGPT2, ANGPT4, ANGPTL3, ANGPTL4, ANP32B, ANXA1, ANXA2, ANXA6, APCS, APOA1, APOB, APOD, APOE, APP, AREG, ARG1, ARID3A, ARPP19, ARSA, ARSB, ARTN, ASAH2, ASGR1, ATP5F1B, AURKA, AURKB, AZU1, B2M, BCAM, BCAN, BCAR3, BCL2, BCL2A1, BCL2L1, BDNF, BGN, BIRC3, BIRC5, BIRC7, BMP1, BMP10, BMP6, BMP7, BMPER, BMPR1A, BMPR2, BMX, BOC, BPI, BRF1, BSG, BST1, BTK, C1QBP, C1R, C1S, C2, C3, C5, C6, C7, C9, CA1, CA10, CA13, CA2, CA3, CA4, CA6, CA7, CA9, CADM1, CADM3, CALR, CAMK1, CAMK1D, CAMK2A, CAMK2B, CAMK2D, CAMKK1, CAPG, CASP10, CASP2, CASP3, CAST, CAT, CBX5, CCDC80, CCL1, CCL11, CCL13, CCL14, CCL15, CCL16, CCL17, CCL18, CCL19, CCL2, CCL20, CCL21, CCL22, CCL23, CCL24, CCL25, CCL27, CCL28, CCL3, CCL3L1, CCL4L1, CCL5, CCL7, CCL8, CCN2, CCN4, CCNB1, CD109, CD163, CD200, CD200R1, CD207, CD209, CD22, CD226, CD27, CD274, CD300C, CD33, CD36, CD4, CD40LG, CD48, CD55, CD5L, CD70, CD80, CD84, CD86, CDC37, CDC42BPB, CDH1, CDH12, CDH15, CDH2, CDH3, CDH5, CDH6, CDKN1B, CDNF, CDON, CFB, CFC1, CFD, CFH, CFHR5, CFI, CFL1, CFP, CHEK1, CHEK2, CHIT1, CHL1, CHRDL1, CHST15, CHST2, CHST6, CKAP2, CKB, CKM, CLEC11A, CLEC1B, CLEC4M, CLEC7A, CLIC1, CLU, CMA1, CMPK1, CNDP1, CNDP2, CNTF, CNTFR, CNTN1, CNTN2, CNTN4, CNTN5, COL18A1, COL23A1, COL8A1, COLEC11, COLEC12, COMMD7, COTL1, CPB2, CPE, CPNE1, CRIPTO, CRISP3, CRK, CRLF2, CRP, CRTAM, CSF1, CSF1R, CSF2, CSF3, CSF3R, CSK, CSNK2A1, CST1, CST2, CST3, CST4, CST5, CST6, CST7, CTF1, CTLA4, CTSA, CTSB, CTSC, CTSD, CTSE, CTSG, CTSH, CTSS, CTSV, CTSZ, CX3CL1, CXCL1, CXCL10, CXCL11, CXCL12, CXCL13, CXCL16, CXCL5, CXCL6, CXCL8, CYCS, CYP3A4, DAPK2, DBNL, DCN, DCTN2, DCTPP1, DDC, DDR1, DDR2, DDX19B, DHH, DIABLO, DKK1, DKK3, DKK4, DKKL1, DLL1, DLL4, DMP1, DNAJB1, DNAJC19, DPP7, DPT, DSC3, DSG1, DSG2, DUSP3, DYNLL1, DYNLRB1, DYRK3, ECE1, ECM1, EDA, EDA2R, EDAR, EEF1B2, EFNA4, EFNA5, EFNB3, EGFR, EHMT2, EIF4A3, EIF4EBP2, EIF4G2, EIF5, EIF5A, ELANE, ENG, ENPP7, ENTPD1, ENTPD3, ENTPD5, EPB41, EPHA1, EPHA10, EPHA2, EPHA3, EPHA5, EPHB2, EPHB4, EPHB6, EPO, EPOR, EPS15L1, ERAP1, ERBB2, ERBB3, ERBB4, EREG, ERP29, ESAM, ESD, ESM1, ESR1, ETHE1, F10, F11, F2, F3, F5, F7, F9, FABP3, FABP5, FAM107A, FAM107B, FAP, FASLG, FCAR, FCER2, FCGR1A, FCGR3B, FCN1, FCN2, FCN3, FCRL3, FER, FETUB, FGF1, FGF10, FGF12, FGF16, FGF17, FGF18, FGF19, FGF2, FGF20, FGF23, FGF4, FGF5, FGF6, FGF7, FGF8, FGF9, FGFR1, FGFR2, FGFR3, FGFR4, FGG, FGR, FLRT1, FLT3, FLT3LG, FLT4, FN1, FOLH1, FRZB, FST, FSTL3, FUT3, FUT5, FYN, GAPDH, GAS1, GCG, GCKR, GDF11, GDF2, GDF5, GDF9, GDI2, GFAP, GFRA1, GFRA2, GFRA3, GHR, GNLY, GNS, GOT1, GP1BA, GP6, GPC2, GPC3, GPC5, GPI, GPNMB, GPT, GRAP2, GREM1, GRK2, GRN, GSN, GSTA3, GSTP1, GZMA, GZMB, GZMH, H1-2, H2AZ1, HAMP, HAPLN1, HAT1, HAVCR2, HBEGF, HCK, HDAC8, HDGFL2, HGF, HGFAC, HIBADH, HINT1, HIPK3, HJV, HMGB1, HMGCR, HMOX2, HNRNPA2B1, HNRNPAB, HNRNPK, HP, HPGD, HPX, HRG, HS6ST1, HSD17B1, HSD17B10, HSPA1A, HSPA8, HSPD1, HTRA2, IBSP, ICAM1, ICAM2, ICAM3, ICAM5, ICOS, ICOSLG, IDE, IDS, IDUA, IFNA2, IFNG, IFNGR1, IFNL1, IFNL2, IGF1, IGF1R, IGF2R, IGFBP1, IGFBP2, IGFBP3, IGFBP4, IGFBP5, IGFBP6, IGFBP7, IL10, IL10RB, IL11, IL11RA, IL12RB1, IL12RB2, IL13, IL13RA1, IL15RA, IL16, IL17A, IL17B, IL17D, IL17F, IL17RA, IL17RB, IL17RC, IL17RD, IL18BP, IL18R1, IL18RAP, IL19, IL1A, IL1B, IL1R1, IL1RAP, IL1RAPL2, IL2, IL20, IL20RA, IL22, IL22RA1, IL22RA2, IL23R, IL24, IL25, IL27RA, IL2RA, IL2RG, IL3, IL33R, IL34, IL36R, IL37, IL3RA, IL4, IL4R, IL5, IL5RA, IL6, IL6R, IL6ST, IL7, IL7R, IMPDH1, IMPDH2, ING1, INHBA, INS, INSR, ITIH4, JAG1, JAG2, JAK2, JAM2, JAM3, JAML, KAT6A, KDR, KIF23, KIR2DL4, KIR3DL2, KIR3DS1, KIRREL3, KIT, KLK11, KLK12, KLK13, KLK14, KLK3, KLK4, KLK5, KLK6, KLK7, KLK8, KLKB1, KLRF1, KLRK1, KNG1, KPNA2, KPNB1, KRAS, KREMEN2, KRT18, KYNU, L1CAM, LAG3, LAYN, LBP, LCK, LCMT1, LCN2, LCORL, LDHB, LEP, LEPR, LGALS2, LGALS3, LGALS3BP, LGALS4, LGALS8, LGMN, LIFR, LILRB1, LILRB2, LIN7B, LMNB1, LPO, LRIG3, LRP8, LRPAP1, LRRTM1, LRRTM3, LSAMP, LTA, LTA4H, LTBR, LTF, LY86, LY9, LYN, LYVE1, LYZ, MAP2K1, MAP2K2, MAP2K4, MAPK1, MAPK11, MAPK12, MAPK13, MAPK14, MAPK3, MAPK8, MAPK9, MAPKAPK2, MAPKAPK3, MAPKAPK5, MAPT, MASP1, MATK, MATN2, MATN3, MB, MBD4, MBL2, MDH1, MDK, MDM2, MED1, MEPE, MET, METAP1, METAP2, MFGE8, MFRP, MIA, MICA, MICB, MIF, MMEL1, MMP1, MMP10, MMP12, MMP13, MMP14, MMP16, MMP17, MMP2, MMP3, MMP7, MMP8, MMP9, MPL, MPO, MRC1, MRC2, MSLN, MSN, MSR1, MST1, MST1R, NAAA, NACA, NAGK, NAMPT, NANOG, NAPA, NBL1, NCAM1, NCK1, NCR1, NCR2, NCR3, NGF, NID1, NID2, NLGN4X, NME1, NME2, NMT1, NOG, NOTCH1, NOTCH2, NOTCH3, NPPA, NPPB, NR1D1, NR3C1, NRCAM, NRP1, NRXN1, NRXN3, NSFL1C, NTF3, NTF4, NTN4, NTRK1, NTRK2, NTRK3, NUDCD3, NXPH1, OCIAD1, OLFM4, OLR1, OMD, OPCML, OSM, P4HB, PA2G4, PAFAH1B2, PAK3, PAK5, PAK6, PAPPA, PARK7, PCNA, PCSK7, PCSK9, PDCD1LG2, PDE11A, PDE2A, PDE3A, PDE4D, PDE5A, PDE7A, PDE9A, PDGFA, PDGFB, PDGFC, PDGFRB, PDIA3, PDK1, PDPK1, PDXP, PEBP1, PECAM1, PES1, PF4, PFDN5, PGAM1, PGD, PGF, PGK1, PGLYRP1, PI3, PIGR, PIK3CG, PIM1, PKM, PLA2G10, PLA2G1B, PLA2G2A, PLA2G2E, PLA2G5, PLA2G7, PLAT, PLAU, PLAUR, PLCG1, PLG, PLK1, PLXNC1, POMC, PON1, POR, POSTN, PPA1, PPBP, PPIA, PPIB, PPID, PPIE, PPIF, PPP3R1, PPY, PRDX1, PRDX5, PRDX6, PRKACA, PRKCA, PRKCB, PRKCD, PRKCG, PRKCI, PRKCQ, PRKCZ, PRL, PRLR, PROC, PROK1, PROS1, PRSS1, PRSS2, PRSS22, PRSS27, PRSS3, PRTN3, PSMA1, PSMA2, PSMA6, PSMD7, PSME1, PSME3, PSPN, PTEN, PTGS2, PTH, PTHLH, PTK2, PTK6, PTN, PTPN1, PTPN11, PTPN2, PTPN6, PYY, RAC1, RAD51, RAN, RARRES2, RASA1, RB1, RBM39, RBP4, RELT, REN, RET, RETN, RGMA, RGMB, ROBO2, ROBO3, ROR1, RPS27A, RPS3, RPS6KA3, RPS6KA5, RPS7, RPSA, RSPO2, RTN4, RTN4R, S100A9, SAA1, SBDS, SCARB2, SCARF1, SCARF2, SCGB2A1, SCT, SELE, SELL, SELP, SEMA3A, SEMA3E, SEMA6A, SERPINA1, SERPINA3, SERPINA4, SERPINA5, SERPINA6, SERPINA7, SERPINC1, SERPIND1, SERPINE1, SERPINE2, SERPINF2, SERPING1, SET, SEZ6L2, SFN, SFRP1, SFTPD, SGTA, SH2D1A, SHBG, SHC1, SHH, SIGLEC1, SIGLEC14, SIGLEC6, SIGLEC7, SIGLEC9, SIRT2, SKP1, SLAMF6, SLAMF7, SLC25A18, SLITRK5, SLPI, SMPDL3A, SNRPF, SNX4, SOD1, SOD2, SORCS2, SPARC, SPARCL1, SPHK1, SPHK2, SPINT1, SPINT2, SPOCK1, SPOCK2, SPON1, SPTAN1, SRC, SSRP1, SST, STAB2, STC1, STIP1, STK16, STK17B, STX1A, SYNCRIP, TACSTD2, TBK1, TBP, TEC, TEK, TF, TFF3, TFPI, TG, TGFB1, TGFB2, TGFB3, TGFBI, TGFBR2, TGFBR3, TGM3, THBS1, THBS2, THBS4, TIE1, TIMP1, TIMP2, TIMP3, TK1, TKT, TLR2, TMPRSS15, TNC, TNF, TNFAIP6, TNFRSF10A, TNFRSF11A, TNFRSF11B, TNFRSF12A, TNFRSF13B, TNFRSF13C, TNFRSF14, TNFRSF17, TNFRSF18, TNFRSF19, TNFRSF1A, TNFRSF1B, TNFRSF21, TNFRSF25, TNFRSF4, TNFRSF6B, TNFRSF8, TNFRSF9, TNFSF11, TNFSF12, TNFSF13B, TNFSF14, TNFSF15, TNFSF18, TNFSF4, TNFSF8, TNFSF9, TNNI2, TNNI3, TOP1, TPI1, TPM1, TPM2, TPO, TPSB2, TPSG1, TPT1, TSLP, TXNDC12, TYK2, TYMS, TYRO3, UBE2I, UBE2L3, UBE2N, UCHL1, UFC1, UFM1, ULBP1, ULBP2, ULBP3, UNC5C, UNC5D, VCAM1, VEGFA, VEGFC, VIP, VTA1, VWF, WFIKKN1, WFIKKN2, WIF1, WNT7A, XCL1, XPNPEP1, XRCC6, YES1, ZAP70
Column: NIHMS786861-supplement-2.csv--gene; NIHMS786861-supplement-1.csv--gene

Genes (15): BTK, C3, CA13, CSK, DUS3L, FER, FOLH1, GP6, NUDCD3, PDPK1, SBDS, SHC1, TNNI2, TPT1, UFM1
Column: nihms786861.nxml--Target
Caption: Data were analyzed using the R environment for statistical computing. The Kolmogorov–Smirnov (KS) test [**2**]  Aptamer targets with significantly different serum concentrations in the Rochester cohortCK-MBCA- IIITCTPCK-MMCSKPDPK1NUDCD3FERNSF1CDUS3UFM1SHC1IF4G2C3bDRG-1GPVISBDSPSMATNNI2CA-XIIIBTK

Paper: PMC4912392
